Paper: PMC10080683
Gene lists read by software from the paper's tables and supplementary files (Rummagene). Names were converted to human gene symbols, whatever the organism studied; row order is not kept.

Column: js3c00022_si_003.xlsx-SuppTable2-Unnamed_3
Caption: js3c00022_si_003.xlsx
Genes (509): COL6A1, ALCAM, NCAM2, SERPINB1, LPA, WDR1, MCAM, OGN, ADGRF5, OLFM1, APP, F11, CFHR1, CDH5, TKT, RSU1, TALDO1, CAVIN2, C4A, C7, ENO1, CPB2, FETUB, MMRN1, COL6A3, GOT1, C4BPB, ACTR2, PEBP4, SERPINA3, ROBO4, VCAM1, HSPA8, MAN1A1, CHGA, SERPINB12, NRP2, FSTL1, APOC4, AZGP1, SPP2, ITIH2, SAA1, LGALSL, CDH6, DAG1, GPI, COLEC11, KRT2, HRG, PLA2G7, HSPG2, APOH, C4B, KRT77, APOA4, CD84, QSOX1, CDH1, MASP2, A2M, PCDH18, CNDP1, PRDX1, TWF2, CTSD, HPR, ALB, TGM3, KNG1, HP, RNASE4, SPARC, PEPD, FN1, JCHAIN, RELN, IL6ST, SERPINA10, C1orf56, FUCA1, PF4, KRT5, PARVB, HEG1, ACTB, HSPA5, RNASE1, SPARCL1, PTPRS, CA2, SMPDL3A, MET, CHI3L1, FERMT3, VCL, CNTN4, GSN, GPX3, PGLYRP2, H6PD, FCGBP, FUCA2, GSTP1, FGA, IGFBP2, PSMA7, DBH, CSF1R, PSMA3, CD93, ANXA5, UMOD, PVR, NID1, TTR, PPARD, ATRN, ADGRG6, PRDX5, CAP1, CD14, SH3BGRL3, ACTN1, RECK, GDI2, NEO1, PSMB1, PPIA, CORO1A, AFM, C1QB, PTPRG, ORM2, MDH1, DPP4, PTPRM, PDIA4, FLNA, F10, CTSZ, A1BG, OSMR, F5, CAPZA1, CD226, SERPINB3, HMGB2, MST1, ANG, C8G, CACNA2D1, MYOC, PZP, TF, PGAM1, C1S, HLA-A, SERPINA1, LTF, CTBS, FLT4, FGL1, BLMH, COLEC10, F7, ADGRL4, CD163, KPRP, PNP, SERPINA6, C6, FCGR3A, GM2A, VASP, LYVE1, PRDX2, TFRC, VSIG4, THBS1, APOB, POSTN, PLXDC2, VASN, AOC3, MAN2A1, SERPINA7, GSR, CAT, SBSN, FCGR3B, SPINK5, ITIH3, KRT6A, ART3, B4GAT1, IGLL5, HLA-B, CALD1, LUM, CRTAC1, ATP5F1B, GSTO1, RARRES2, DCD, YWHAZ, ENPEP, F2, ICAM3, MAPRE2, EXTL2, S100A8, PDIA3, APOC3, ITGB1, CRP, CP, PLXNB1, TPM1, APOL1, EFEMP1, PKM, DSG2, FAM20C, KRT78, CTSB, KRT10, KRT9, MANBA, ACTR3, COL1A1, APOC1, H1-2, C1RL, SOD3, APOF, LDHB, MSN, PROS1, MMP2, SELL, ARPC4, CRISP3, COL14A1, ACTBL2, CETP, IGFBP6, ICAM1, CFD, IGFBP4, S100A7, C1R, RNH1, FCRL5, MASP1, SOD1, CLEC3B, SOD2, PAPLN, CD109, ITIH1, VWF, PON3, PAM, CPN1, DPEP2, RBP4, GOLM1, CFI, FGG, ADA2, PSMA5, SVEP1, H1-0, APCS, ANPEP, FRMPD1, BCHE, CA1, SERPINA11, ANGPTL3, HBB, ALDOB, ENG, FCN3, LCN1, PRG2, CD44, MERTK, CDH13, LGALS3BP, IL1RAP, FCN2, KRT14, SERPINA5, MTPN, LRG1, IGLL1, ENPP2, PTGDS, ADAMTS13, CNTN3, P4HB, PRG4, CST3, KRT1, IGFBP7, B3GNT2, PROC, SAA4, ITGA2B, CPQ, PCYOX1, APOC2, JUP, ST3GAL6, GSS, SLC3A2, HSP90AA1, MB, CALML5, LCN2, ARG1, F9, CLU, LAMP1, SERPINA4, COL6A2, MINPP1, AHSG, DSP, LAMP2, C2, BTD, ARHGDIA, ORM1, CNTN1, KLKB1, DSG1, C8B, LOC102724971, NAGLU, CCL14, SELENOP, ACTN4, PI16, PROZ, HABP2, APOA2, GPLD1, OAF, PRSS3, LAMB1, NPC2, AGT, IGFBP1, ICOSLG, CALR, APOM, C9, LYZ, FBN1, TAGLN2, CFHR2, C8A, ASGR2, COL18A1, KIT, IGF2, IGFBP3, HYOU1, JAML, IGFALS, C1QC, PGD, MAPRE1, C4BPA, FGB, CTSH, MYH9, CFB, CHL1, VNN1, PLG, ARPC5, SHBG, PLTP, COMP, SELENBP1, F13A1, CLTC, DSC1, APOD, FGFR1, PPBP, C3, HBA1, MBL2, ITIH4, F13B, PLXNB2, SERPING1, TNXB, FAH, HPX, XPNPEP2, LCAT, SERPIND1, C1QA, FABP1, APMAP, PDIA6, LBP, THBS4, TPI1, CTTN, PEBP1, GGH, TPM4, CR2, BST1, TIMP1, EIF5A, HSP90B1, PON1, PCSK9, TIE1, TPM3, RNASE2, YWHAE, ARHGDIB, L1CAM, PM20D1, GGT7, GGCT, C5, PTPRB, APOE, HGFAC, PPIB, ICAM2, CFH, ECM1, ARF5, S100A9, CFHR4, SEMA4B, VTN, PGK1, FAM3C, TNC, RAP1B, SERPINC1, ADIPOQ, PFN1, LILRA3, CFHR5, NRP1, KRT71, CFL1, GAPDH, LCP1, ZYX, ARPC1B, ALDOA, CASP14, LTA4H, EGFR, PDLIM1, GP5, FBLN1, ERAP1, CFP, NCAM1, LAMC1, MYL6, PRKCSH, AMBP, TLN1, CLSTN1, VCP, PIP, GP1BA, SERPINF2, LRP1, SERPINF1, TGFBI, CD5L, TMSB4X, F12, PCOLCE, PTPRF, ABI3BP, GC, CPN2, IL1R2, TLN2, MEGF8, ACE, PROCR, IGF2R, MRC1, ERAP2, APOA1, LTBP1, LDHA, PTPRJ, B2M, PGM1

Column: js3c00022_si_002.xlsx-SuppTable1-Unnamed_3
Caption: js3c00022_si_002.xlsx
Genes (434): B2M, PROS1, IGFBP4, SERPINA7, EXTL2, C1S, CLSTN1, KNG1, ACE, TNXB, BPGM, ECM1, CFI, CORO1A, JUP, PEPD, IGFBP7, CD93, MYOC, APCS, SERPINA5, HBA1, C4BPA, QSOX1, ORM2, F12, CRISP3, C6, SBSN, CST6, CDH6, GSN, RELN, JAML, SPP2, VCAM1, HSPA5, CNTN1, LCP1, PCDH18, CETP, B4GAT1, CRP, CDH1, F7, TGFBI, APOF, CFL1, LTBP1, FLNA, ARHGDIA, ORM1, CCL14, APOC4, HPR, NAGLU, NPC2, TTR, ACTN1, PIP, KRT14, SHBG, SOD3, KRT1, KPRP, CORO1C, C7, TLN2, HSP90AA1, SELENBP1, LPA, ALB, C1RL, PZP, CPN1, F11, FUCA2, VWF, KRT9, ITIH1, LAMP2, APOC1, PROC, CRTAC1, DBH, GP5, TPI1, ITIH4, MCAM, CALD1, PGK1, ITIH3, MEGF8, MAN1A1, GPX3, CFD, VNN1, NID1, LOC102724971, HBB, APOA4, PF4, AMBP, ARF5, MYL6, RECK, H6PD, PNP, CTSD, ASGR2, NEO1, PKM, H1-0, IGFBP3, TPM4, SPARC, GNPTG, PRG2, HSPG2, LYVE1, PCYOX1, LDHA, ALDOA, SERPINA11, SOD1, LAMC1, IL6ST, FSTL1, COLEC11, C3, PRDX1, CPQ, MB, PTGDS, OLFM1, CFH, MAN2A1, HSP90B1, PLTP, DSC1, CTSZ, PAM, SLC3A2, GGCT, KRT71, KRT2, CTSH, LAMP1, ACTBL2, SERPINB3, PDIA6, DSG1, EIF5A, ANG, FGG, PTPRM, BTD, CFHR1, IGFBP1, MMRN1, ITIH2, FBLN1, IGFALS, ATRN, C4BPB, VCP, CD5L, LCN1, MRC1, SERPINC1, CA2, C2, ZYX, GAPDH, PPIB, F13A1, ACTR2, CD163, S100A7, IGLL5, NCAM2, LTA4H, PSMB1, APOB, CAVIN2, RNASE1, C1orf56, FABP1, CD44, SEMA4B, MAPRE2, RAP1B, CA1, PRSS3, RBP4, DSP, GP1BA, P4HB, YWHAE, CPN2, VASN, C1QC, NCAM1, TLN1, KLKB1, CR2, ARAP2, OIT3, ARPC1B, KRT10, KRT6A, FN1, CACNA2D1, TKT, FRMPD1, FCGR3A, SELL, A2M, SERPINF1, COL14A1, TAGLN2, CFB, KIT, VCL, ADA2, HYOU1, SERPING1, L1CAM, PDLIM1, SERPINF2, PTPRB, COMP, APOH, BCHE, PSMA5, BLMH, APOC2, NRP2, CNTN3, COL18A1, LUM, SAA4, CTTN, GSS, IL1RAP, CDH5, SAA1, C8B, GPLD1, WDR1, AFM, HSPA8, FGA, S100A9, SERPINB12, ADGRG6, S100A8, GSTO1, PRG4, FAM3C, ST3GAL6, PSMA3, CD109, YWHAZ, ENPP2, LYZ, ALCAM, AGT, CLU, SOD2, HGFAC, SERPINA3, CFP, PON3, F13B, A1BG, C5, CAT, MYH9, SPARCL1, ANPEP, LOC102723407, LAMB1, F9, GSR, B3GNT2, MMP2, C4A, ADGRF5, F2, PI16, F10, APOM, COLEC10, PGD, MASP1, C1R, PTPRS, C4B, SERPIND1, HP, OGN, FGL1, NRP1, CCDC33, AZGP1, PTPRF, HABP2, TGM3, FCRL5, PGLYRP2, CALR, APOE, C1QA, GOLM1, ICAM3, ARPC5, SERPINA6, FLT4, LRP1, CD14, CFHR2, ACTR3, CTBS, PRKCSH, HEG1, PLXNB2, HPX, MAPRE1, MBL2, FCN2, SERPINA4, COL1A1, PTPRJ, CFHR4, COL6A1, RARRES2, ARG1, PM20D1, IGFBP2, CPB2, CST3, ROBO4, CD84, ABI3BP, LCN2, F5, TPM3, PCOLCE, PLG, VTN, CHL1, PROZ, CP, CAPZA1, SERPINB1, FERMT3, PPBP, CDH13, APOA1, FGB, FCN3, MSN, FCGBP, CLEC3B, LDHB, PRDX2, KRT5, C1QB, PVR, GM2A, THBS4, TNC, SERPINA10, SERPINA1, COL6A3, PPARD, LCAT, MASP2, FETUB, IGF2, GDI2, FGFR1, MERTK, APOC3, TFRC, PLXNB1, APMAP, KRT77, CFHR5, KRT78, IL1R2, RNASE2, DPP4, SELENOP, PON1, CASP14, APOD, C9, EFEMP1, CLTC, AHSG, CNDP1, ALDOB, GPI, PDIA3, APOA2, HRG, MST1, LRG1, PPIA, ACTB, THBS1, C8G, AOC3, FAH, LGALS3BP, IGLL1, UMOD, C8A, LBP, GC, LTF, APOL1, CAP1, ANGPTL3, ADIPOQ, ERAP1, ADAMTS13, IGF2R, TF, MET, ITGB1, JCHAIN
